Paper: PMC8666350 (part 2 of 3)
Source: Rummagene, which extracts columns of genes from supplementary tables. Genes are given as human symbols even where the study used another organism, and not in the table's order.

Column: mmc2.xlsx-LUAD-Gene_ID
Genes (889): AADACL2, AAGAB, AAR2, ABHD4, ACADVL, ACBD3, ACOT13, ACTL6A, ACTL8, ADAMTS20, ADAR, ADGRG7, ADSS2, AFP, AFTPH, AGBL5, AGO3, AGTPBP1, AIFM1, AKAP8, AKIRIN2, AKR1B15, AKTIP, ALAS2, ALDOA, ALG1, ALG10, ALG3, AMN, ANGPTL7, ANKH, ANKIB1, ANKS4B, ANP32E, ANXA5, APBB1, APCDD1L, APELA, APOA2, APRT, ARHGDIA, ARID4A, ARL1, ARL14, ARMC1, ARMC8, ARMH3, ARRB2, ATL2, ATN1, ATP2A2, ATP4A, ATP5MF-PTCD1, ATP5MGL, ATPAF1, ATXN3, AUTS2, AVL9, B3GNT6, BARX1, BCL2L10, BCL7C, BET1, BICD2, BIVM-ERCC5, BLOC1S4, BLZF1, BNIP5, BOLA1, BPIFB4, BPNT1, BRD10, BRMS1, BROX, BSCL2, BTBD3, BTBD7, BUD23, C11orf86, C12orf56, C16orf86, C1QL2, C1orf122, C4orf46, C5orf15, C5orf22, C6orf15, CALN1, CAPN7, CAPRIN2, CARM1, CASP14, CBX4, CBX8, CCDC142, CCDC177, CCDC198, CCDC82, CCDC97, CCK, CD2AP, CD5L, CDC73, CDCA4, CDH18, CDK5R2, CDKL5, CDX2, CEBPZOS, CELA3A, CEP20, CEP250, CERS3, CFAP410, CFL2, CFLAR, CGB2, CGB3, CGB5, CGB8, CHCHD3, CHRAC1, CHRM2, CHRNA6, CHRNA9, CHRNB4, CHST11, CLDN6, CLIC4, CLK3, CNP, CNTD1, COA1, COA4, COG2, COG6, COMMD1, COP1, COPG2, COX15, COX16, COX6B1, COX7A2L, COX7B2, CPA1, CPSF3, CPTP, CRABP1, CRAMP1, CRBN, CRCP, CRCT1, CRNKL1, CRNN, CSAG1, CSAG3, CSE1L, CSRP1, CST1, CST4, CT83, CTAG1A, CTAG1B, CTAG2, CTIF, CTRB1, CTRB2, CUTA, CWC25, CXXC5, CYB561, CYP1A1, DAP3, DARS1, DAZ1, DAZ2, DAZ3, DBNDD2, DCAF12L2, DCAF4L2, DCP1A, DDHD2, DDX5, DDX52, DEFA1, DEFA1B, DEFA3, DEFA4, DEFA5, DENND1B, DGLUCY, DGUOK, DHPS, DHRS11, DHTKD1, DHX32, DHX40, DIABLO, DIAPH2, DIP2B, DIPK1C, DKK4, DLG3, DLL3, DLX1, DLX2, DLX6, DMAC2, DMBX1, DMRT3, DMRTA2, DNAAF2, DNAAF5, DNAAF9, DNAJC1, DNAJC21, DOCK11, DOP1A, DOP1B, DPM2, DPP8, DRGX, DUS4L, DUSP7, DYM, EDN3, EEA1, EIF1AY, EIF4A2, EIF4E3, EIF6, ELAVL3, ELF2, ELL3, ELMO1, ELMO3, ELMOD2, EN2, ENOPH1, EOGT, EPYC, ERAL1, ERGIC2, ERH, ERI3, ERO1A, EVI5, EXOC3L1, EXTL3, EZHIP, F2, FADS6, FAM120B, FAM131C, FAM13B, FAM193A, FAM222B, FARSA, FARSB, FBXO28, FBXO3, FBXO42, FDCSP, FER, FETUB, FEZF1, FGD4, FGF19, FGF3, FHIP2A, FIBP, FKBP2, FKBP3, FLAD1, FLG2, FN3KRP, FNIP1, FOXB1, FOXD3, FOXI3, FOXJ2, FOXL2, FOXL2NB, FRMD4A, FRMD4B, FTSJ1, FUNDC1, FXR2, GABRA3, GABRQ, GABRR1, GAGE10, GAGE12B, GAGE12C, GAGE12D, GAGE12E, GAGE12F, GAGE12G, GAGE12H, GAGE12J, GAGE13, GAGE2A, GANC, GARRE1, GC, GCC1, GET4, GGCT, GGPS1, GID8, GLYATL2, GMCL1, GMFG, GMPPA, GMPS, GNAI2, GOT2, GP9, GPN1, GPR50, GSTA5, GSTCD, GTF2A1, GYPC, H1-5, H2AC13, H2AC14, H2AC16, H3C12, H3C7, H3C8, H4C3, HBE1, HBG1, HDLBP, HEBP1, HIBADH, HLTF, HMG20A, HNRNPCL1, HNRNPCL2, HOXA11, HOXA13, HOXB13, HOXB9, HOXC10, HOXC11, HOXC12, HOXC13, HOXD11, HOXD13, HTR2C, HTR3A, HTR3C, HYI, IARS2, IBSP, IDE, IDH2, IFT122, IGFL1, IGFL2, IGFL3, IGFL4, IL22RA2, IL36G, IL36RN, IL6ST, IMP4, INO80D, INPP5A, INPP5B, INSL4, INTS14, ISG20L2, ISL1, ISM2, ITSN1, JAK2, JPT2, KANSL1L, KAT2B, KAT8, KCNC2, KDM5B, KHDC1L, KICS2, KIF22, KIF4B, KISS1R, KLC1, KLF11, KLHL12, KLHL42, KLK6, KLK9, KPRP, KRT2, KRT3, KRT31, KRT72, KRT73, KRT74, KRT75, KRT76, KRT77, KRT83, KRT84, KRTAP4-1, KRTCAP2, KRTDAP, L2HGDH, LAMTOR2, LATS2, LBHD1, LCE3D, LHX1, LHX2, LHX5, LIN28B, LIPF, LIX1L, LNPK, LPGAT1, LRCH1, LRCH3, LRRC26, LY6G6C, LYPD2, LYPLA2, MACO1, MAGEA1, MAGEA10, MAGEA11, MAGEA12, MAGEA2, MAGEA2B, MAGEA3, MAGEA4, MAGEA6, MAGEA9, MAGEA9B, MAGEB2, MAGEC1, MAGEC2, MAGEF1, MAGI1, MAP3K4, MAP4, MAP4K2, MAP7D3, MAPK7, MARK2, MAST3, MBTPS2, MCIDAS, MCM3, MCM7, MCOLN1, MEA1, MED8, MEF2A, MEN1, MESP2, METTL13, METTL5, MGAT2, MGAT5, MIGA2, MIOX, MLLT10, MMP13, MOB2, MOB3C, MPC2, MPDZ, MPHOSPH10, MPPE1, MPPED1, MRAS, MROH2A, MRPL10, MRPL17, MRPL19, MRPL24, MRPL4, MRPL42, MRPL43, MRPL9, MRPS10, MRPS23, MRPS30, MRS2, MTA3, MTARC2, MTFR1, MUC7, MYH6, MYH7, MYL12A, MYL2, MYO1C, MYOC, NAA15, NAB1, NAE1, NAXD, NBPF8, NCK1, NCKAP5L, NDST2, NDUFAB1, NDUFB11, NDUFC2-KCTD14, NDUFS6, NETO1, NFYA, NFYB, NGB, NKAIN1, NKX1-2, NKX2-3, NKX3-2, NME4, NMRAL1, NOAZFP, NOB1, NOD1, NOL11, NOMO3, NPFFR2, NPPC, NPSR1, NR0B1, NSG2, NSMAF, NSRP1, NUP155, NUP62, NXF2, NXF2B, OAZ3, OGFOD1, OGG1, OR7A5, OSBPL1A, OSBPL5, OST4, OTOP3, OTP, OTX2, OVCH2, P4HB, PADI3, PAEP, PAGE2, PAGE5, PAIP1, PARVB, PASD1, PATZ1, PAX7, PCDH8, PCED1A, PCK1, PDCD6, PDIA6, PDX1, PEX11B, PEX13, PEX2, PFKM, PGLYRP1, PGLYRP3, PGLYRP4, PHF11, PHF23, PHF6, PI4K2B, PIGC, PIGF, PITX2, PKM, PLAC1, PLCG2, PLPP3, PMP2, PMVK, PNLIP, POLDIP2, POLK, POLR2D, POTEG, POU4F1, POU6F2, PPAT, PPCS, PPM1M, PPP1R12C, PPP1R14D, PPP1R8, PPP2R5E, PPP4C, PRB3, PRB4, PRCC, PRDM13, PRICKLE2, PRL, PRPS2, PRSS56, PRTN3, PSG4, PSG5, PSMA5, PSMB3, PSMB5, PSMD10, PSMD5, PTRH2, PYGO2, RAB11FIP2, RAB22A, RAB34, RAB3GAP2, RAB4A, RAB5IF, RAB6C, RANBP10, RANBP9, RASA1, RASSF1, RASSF8, RBM27, RBM34, RBMS2, RBSN, RC3H1, RCC1, RCC1L, RCC2, RCN2, RDM1, REG4, REST, REV3L, REXO1, RFWD3, RGS12, RIC1, RILPL2, RIN3, RIPOR1, RMC1, RNF123, RNF146, RNF185, RNF26, RNF34, ROMO1, RPA2, RPL30, RPL8, RPN1, RPN2, RPS16, RPTN, RRP1B, RRP36, RSPRY1, RTN4, RUBCN, RUFY3, RUSC2, RWDD1, S100A7A, SACK1C, SAGE1, SALL3, SAMD10, SAMD8, SAP30L, SAT2, SATB1, SCMH1, SCRN1, SDAD1, SDF2, SDR9C7, SEC61A1, SEM1, SEPHS1, SEPTIN9, SERINC1, SERPINA4, SESN1, SF3B4, SFXN1, SGCB, SGPL1, SHARPIN, SLBP, SLC18A3, SLC25A28, SLC35A1, SLC35A2, SLC48A1, SLC5A7, SLC67A2, SLC9A4, SLC9D1, SLCO1B3, SMC4, SNAP47, SNF8, SNX4, SNX6, SOHLH1, SOX10, SOX14, SP8, SP9, SPANXB1, SPINK4, SPRR2B, SPRR2E, SPRR2G, SPRR4, SPTAN1, SPTY2D1, SRC, SRSF11, ST8SIA2, STAG1, STAMBP, STARD13, STAT5A, STAT5B, STATH, STAU2, STIMATE, STIMATE-MUSTN1, STOM, STRIP1, STX12, STX6, STYX, SUCO, SUMO1, SUN3, SUZ12, SVIP, SYDE1, SYNJ2BP-COX16, SYP, TAC1, TANC1, TARS2, TBC1D2B, TBCEL, TBL2, TCEA1, TERT, TET2, TEX264, TFAM, TFF1, THUMPD3, TIMCC, TIMM17B, TIMM23, TIMP2, TKTL1, TLK1, TLX1, TM2D3, TM4SF5, TMCO1, TMED10, TMEM106B, TMEM120A, TMEM14B, TMEM175, TMEM229A, TMEM33, TMEM62, TMEM9, TMOD1, TMPRSS11B, TMPRSS11E, TMPRSS11F, TMSB10, TNKS, TOMM6, TOMM70, TOR3A, TPMT, TRAP1, TRAPPC10, TRDN, TRIM15, TRIM41, TRMT112, TRMT1L, TRPM8, TRPV2, TSEN34, TSLIG3A, TSLIG3B, TSPY1, TSPY10, TSPY2, TSPY3, TSPY4, TSPY8, TSTD2, TTC28, TTL, TWF1, TXNDC12, UBAC2, UBAP2, UBE2NL, UBE2Q2, UBE2V2, UCHL5, UGT2A2, UGT2A3, UGT2B11, UGT2B15, UGT3A1, UGT3A2, UNC5D, UPK3A, URI1, USH1G, USP1, USP39, UTP23, VAMP5, VARS1, VMA21, VMA22, VPS13B, VPS25, VPS54, VPS72, VPS8, WDFY2, WDR41, WDR43, WDR46, WDR76, WFDC5, XIAP, XIRP2, XPR1, XRCC4, XYLT2, YIPF1, YIPF2, YIPF6, YJU2B, YKT6, YWHAZ, ZBTB17, ZBTB33, ZBTB41, ZBTB47, ZC3H15, ZDHHC4, ZIC1, ZIC2, ZNF106, ZNF138, ZNF146, ZNF219, ZNF281, ZNF282, ZNF335, ZNF445, ZNF512, ZNF573, ZNF687, ZNF92, ZNRD2, ZPLD1, ZSCAN2, ZYX

Column: mmc2.xlsx-LUSC-Gene_ID
Genes (1349): A1CF, AACS, AAR2, ABCD4, ABCE1, ABCF3, ABHD10, ABHD4, ABT1, ACAD8, ACAD9, ACADVL, ACAP2, ACBD3, ACOT9, ACP1, ACP7, ACTL8, ACTR3, ADAMTS20, ADGB, ADGRG7, ADRA1A, ADSS2, AFF1, AFP, AFTPH, AGBL5, AGO3, AGRP, AGTPBP1, AGTRAP, AHSA1, AIFM1, AKR1B15, AKTIP, ALAS2, ALDOA, ALG13, ALPG, AMER1, AMTN, ANAPC1, ANGPTL7, ANKH, ANKIB1, ANXA5, AP2A2, AP2M1, APBB1, APCDD1L, APELA, APEX2, APOA2, APOBEC4, APOH, APOO, APRT, ARHGAP12, ARHGAP26, ARHGDIA, ARHGEF10L, ARHGEF2, ARHGEF3, ARID4A, ARIH2, ARL14, ARMC1, ARMC10, ARMH3, ASB6, ASXL1, ATAD3A, ATG101, ATG4D, ATG5, ATL2, ATN1, ATP2A2, ATP4A, ATP4B, ATP5MF-PTCD1, ATP5MGL, ATRN, ATXN3, ATXN7, AZI2, B3GALNT2, BABAM1, BAHCC1, BARX1, BCAP31, BCL2L10, BCL2L11, BCL7C, BDH2, BICD2, BIN1, BIVM-ERCC5, BLZF1, BNIP5, BOLA1, BORA, BORCS7, BPIFB4, BRD10, BRMS1, BTBD10, BTBD3, BTBD7, BTN2A1, BUB3, BUD23, C11orf86, C12orf56, C16orf86, C18orf32, C1orf122, C1orf167, C1orf198, C4orf46, C5orf22, C6orf15, C8B, CA1, CA10, CADPS2, CALCA, CALCOCO1, CALCOCO2, CAPN2, CAPN7, CAPRIN2, CARM1, CASD1, CASKIN1, CASP10, CASP3, CATSPERD, CBFB, CBLN2, CBX4, CCDC117, CCDC137, CCDC142, CCDC177, CCDC186, CCDC198, CCDC59, CCDC82, CCDC92, CCDC97, CCK, CCND3, CCNE2, CCNH, CD300LG, CD5L, CDADC1, CDC73, CDIN1, CDK2, CDK2AP1, CDK4, CDK5R2, CDX2, CDYL, CEBPZOS, CELA3A, CELF3, CENPN, CEP170, CEP250, CEP85L, CERT1, CFAP107, CFAP410, CFL2, CGB2, CGB3, CGB5, CGB8, CHCHD3, CHERP, CHKA, CHRAC1, CHRM2, CHRNA6, CHRNA9, CHRNB4, CHST11, CKAP5, CLCC1, CLEC16A, CLEC4M, CLIC4, CLN5, CLOCK, CLTC, CMAS, CMTM7, CNBP, CNGA3, CNGB3, CNOT8, CNOT9, CNP, COA1, COA4, COG3, COG8, COMMD1, COP1, COPG2, COPS6, CORO7, COX16, COX5B, COX6A1, COX6B1, COX6C, COX7A2L, COX7B2, COX8A, CPA1, CPB1, CPSF2, CPSF3, CRABP1, CRBN, CRCP, CRNKL1, CRY2, CSAG1, CSAG3, CSE1L, CSN3, CSNK1G1, CSNK2A1, CSRP1, CST1, CST4, CSTF1, CT45A1, CT45A10, CT45A2, CT45A3, CT45A5, CT45A6, CT45A7, CT45A8, CT45A9, CT83, CTAG1A, CTAG1B, CTAG2, CTDSPL2, CTIF, CTNNA1, CTPS1, CTRB1, CTRB2, CUEDC1, CUL2, CWC25, CYC1, CYFIP2, CYTH3, CZIB, DAP3, DARS1, DAZ1, DAZ2, DAZ3, DBF4, DBNDD2, DCAF12L2, DCAF4L2, DCAKD, DCP1A, DDHD2, DDT, DDTL, DDX5, DDX52, DDX54, DEFA1, DEFA1B, DEFA3, DEFA4, DEFA5, DERA, DGLUCY, DGUOK, DHRS11, DHX32, DHX40, DIABLO, DIAPH2, DIP2B, DIPK1C, DKK4, DLG1, DLL3, DLX1, DLX2, DLX6, DMBX1, DMRT3, DMRTA2, DNAAF2, DNAAF5, DNAAF9, DNAJB11, DNAJC1, DNAJC18, DNAJC2, DNAJC21, DNAJC9, DOCK11, DOP1A, DPH6, DPM1, DPM2, DPP8, DRAP1, DRG1, DSTN, DTD1, DUS4L, DUSP11, DUSP22, DYM, EDC3, EDN3, EEIG1, EGLN1, EIF4A3, EIF4E3, EIF5A2, EIF6, ELANE, ELAVL1, ELF2, ELK1, ELMO1, ELOC, EMC1, EN1, EN2, ENOPH1, ENTREP3, EOGT, EPS15, EPYC, ERAL1, ERGIC2, ERH, ERI3, ERO1A, ETNPPL, EVI5, EXOC3L1, F11R, FADS6, FAM131C, FAM13A, FAM13B, FAM174C, FAM193A, FAM8A1, FANCE, FANCL, FARSB, FBL, FBXO28, FBXO3, FBXO38, FCF1, FDCSP, FEM1C, FER, FER1L6, FETUB, FEZF1, FGB, FGD4, FGF19, FGF3, FHIP2A, FHIT, FIBP, FKBP4, FLAD1, FN3KRP, FNIP1, FNIP2, FOXB1, FOXD3, FOXE1, FOXI1, FOXI3, FOXK2, FOXL2, FOXL2NB, FRMD4A, FSTL5, FTSJ1, FUNDC1, FXR2, FXYD4, FYTTD1, GABRA3, GABRA5, GABRG2, GABRG3, GABRQ, GABRR1, GADD45GIP1, GAGE1, GAGE10, GAGE12B, GAGE12C, GAGE12D, GAGE12E, GAGE12F, GAGE12G, GAGE12H, GAGE12J, GAGE13, GAGE2A, GALC, GALNT7, GANAB, GANC, GARIN5B, GARRE1, GC, GCC1, GCC2, GCG, GGCT, GID8, GJB4, GLP2R, GLRX5, GLT8D1, GLYATL2, GMCL1, GMFG, GMPS, GNAI2, GNAQ, GNPDA1, GORASP1, GOT1, GOT2, GP2, GP9, GPN1, GPR15LG, GPR50, GRWD1, GSK3A, GSTA5, GSTCD, GTF2A1, GTF2A2, GTF2F2, GTF2H3, GTF3C2, GTPBP8, H1-5, H2AC12, H2AC13, H2AC14, H2AC16, H2AC21, H3C12, H3C7, H3C8, H4C3, H4C4, HAGH, HAUS8, HAVCR1, HBE1, HBG1, HBM, HBS1L, HDAC2, HDDC2, HDGF, HDHD5, HEBP1, HEBP2, HHATL, HIBADH, HLTF, HMG20A, HMGXB4, HNRNPCL1, HNRNPCL2, HOXA11, HOXA13, HOXB13, HOXB9, HOXC10, HOXC11, HOXC12, HOXC13, HOXC9, HOXD11, HOXD13, HRAS, HSPBP1, HTR2C, HTR3A, HTR3C, HYAL2, HYCC2, HYI, IARS2, IBSP, IDE, IDH2, IFNAR2, IFT140, IGFL1, IGFL2, IGFL3, IGFL4, IL22RA2, IL36G, IL36RN, ILK, IMPACT, INO80D, INPP4A, INPP5A, INPP5B, INPP5K, INSIG2, INSL4, INTS14, IPO13, IRX4, ISCU, ISG20L2, ISL1, ISM2, ITGB1, ITPA, ITSN1, ITSN2, JADE1, JAK2, JDP2, JMJD4, JPT2, KANSL1L, KANSL2, KAT2B, KAT8, KCMF1, KCNA4, KCNC2, KCNH6, KCNK9, KCTD5, KDM5B, KHDC1L, KIAA0232, KIAA0930, KIAA1328, KICS2, KIF13B, KIF22, KIF4B, KIR2DL1, KISS1R, KLF11, KLHL12, KLHL2, KLHL7, KLK6, KLK8, KLK9, KRT20, KRT3, KRT31, KRT33A, KRT71, KRT74, KRT75, KRT76, KRT83, KRT84, KRTAP4-1, L2HGDH, LATS2, LBHD1, LBR, LCE3D, LCN15, LHFPL4, LHX1, LHX2, LHX5, LIG1, LIN28B, LIN7C, LIPF, LIX1L, LLGL1, LMNB2, LNPK, LRCH1, LRCOL1, LRIG3, LRP6, LRR1, LRRC18, LRRC38, LSM7, MAGEA1, MAGEA10, MAGEA11, MAGEA12, MAGEA2, MAGEA2B, MAGEA3, MAGEA4, MAGEA6, MAGEA9, MAGEA9B, MAGEB2, MAGEC1, MAGEC2, MAGI1, MAGOH, MAML2, MAN2C1, MAP4, MAPK7, MAPK8, MAPK9, MARK2, MAST3, MATCAP1, MBTPS2, MCIDAS, MCM3, MCM6, MCM7, MCOLN1, MCRIP1, MCUR1, MEA1, MED10, MEF2A, MEF2D, MEN1, MESP2, METTL13, METTL5, MEX3C, MFAP1, MGAT2, MGAT4A, MGAT5, MICALL1, MICOS10, MIEN1, MIGA2, MIMS2, MIOX, MIX23, MKKS, MLLT10, MMADHC, MMP13, MOAP1, MOB2, MOCS2, MPDZ, MPHOSPH10, MPPE1, MPPED1, MRAS, MROH2A, MRPL10, MRPL11, MRPL15, MRPL17, MRPL18, MRPL19, MRPL24, MRPL30, MRPL35, MRPL4, MRPL42, MRPL43, MRPL9, MRPS10, MRPS18A, MRPS2, MRPS22, MRPS23, MRPS26, MRPS30, MRTO4, MTA3, MTAP, MTARC2, MTERF4, MTFR1, MTFR1L, MTHFR, MTIF2, MTMR14, MTMR6, MTX2, MUC17, MUC7, MXD4, MYH1, MYH2, MYH6, MYH7, MYL12A, MYL2, MYNN, MYO1C, MYO9A, MYOC, MZT2B, N4BP2L2, NACC2, NAE1, NANP, NAXD, NBPF10, NBPF12, NBPF8, NBPF9, NCBP2, NCK1, NCKAP5L, NDC1, NDST2, NDUFA6, NDUFAB1, NDUFB4, NDUFB5, NDUFB9, NDUFC2-KCTD14, NECAP1, NEDD1, NELFCD, NETO1, NEUROD1, NFE2L1, NFIA, NFYB, NGB, NHLRC3, NHP2, NIFK, NISCH, NKAIN1, NKX1-2, NKX2-3, NKX2-5, NKX3-2, NMD3, NME1-NME2, NME4, NMRAL1, NOAZFP, NOB1, NOD1, NOL10, NOL11, NOMO3, NONO, NOP56, NOP58, NPFFR2, NPPC, NPSR1, NR0B1, NR2C2, NSG2, NSRP1, NSUN2, NTAQ1, NTPCR, NUCKS1, NUMB, NUP107, NUP155, NUP205, NUP43, NUP50, NUP54, NUP62, NUP88, NXF1, NXF2B, OGFOD1, OGG1, OLAH, ONECUT3, OPA1, OPRK1, OR7A5, OSBPL5, OST4, OTOP3, OTP, OTUB1, OTX2, OVCH1, PABPC1, PACC1, PADI1, PADI3, PAGE2, PAGE5, PAIP1, PAN3, PAPOLG, PARVB, PASD1, PAX7, PCDH8, PCK1, PDCD6, PDE4A, PDE8A, PDHX, PDIA3, PDIA6, PDX1, PEDS1, PELO, PEX13, PEX26, PF4, PFDN2, PGA3, PGA4, PGA5, PGAM1, PGAM5, PGLYRP1, PGLYRP3, PGLYRP4, PGM2, PGPEP1, PHACTR2, PHF11, PHF23, PHF6, PIGC, PIGN, PIK3C2A, PIK3CB, PITX2, PKD2L2, PKM, PLAC1, PLCG2, PLEKHM1, PLPP1, PMM2, PNLIP, PNPLA2, PNPLA6, PNPT1, PNRC2, POLD2, POLDIP2, POLK, POLR2D, POLR2J, POT1, POTEG, POU4F1, POU6F2, PPAT, PPBP, PPM1G, PPM1M, PPP1R12C, PPP1R14D, PPP1R2, PPP1R8, PPP2CB, PPP2R5D, PPP4C, PPWD1, PRB3, PRB4, PRCC, PRDM13, PRKCI, PRL, PRPF19, PRPF4, PRPS2, PRR9, PRSS56, PRTN3, PRUNE1, PSG4, PSG5, PSMB3, PSMB5, PSMC2, PSMC4, PSMD10, PSMD5, PSMD9, PSME3, PTDSS1, PTGES2, PTGR3, PTPRJ, PTRH2, PYCR2, PYGO2, QRFPR, QSER1, R3HDM1, RAB11FIP2, RAB22A, RAB34, RAB3GAP2, RAB4A, RAB5IF, RAB6C, RAB7A, RAD1, RAD21, RAE1, RALGAPA1, RANGAP1, RASA1, RASSF1, RASSF8, RAVER1, RBL1, RBM27, RBM33, RBM34, RBM42, RBM5, RBMXL1, RBSN, RC3H1, RCC1, RCC1L, RCC2, RCN2, RDM1, REG4, REST, REV3L, RFC2, RFWD3, RHOF, RIC1, RILPL2, RIN3, RIPOR1, RIT1, RMC1, RNF103, RNF123, RNF146, RNF26, RNF34, RNF38, RNF7, ROCK2, ROMO1, RPA1, RPL15, RPL36, RPL8, RPN1, RPN2, RPTN, RRP1B, RRP36, RSAD1, RSRC1, RTCB, RTKN, RTL8A, RTN4, RUFY1, RUFY3, RUSC2, RWDD1, RYK, S100A7, S100A7A, SACK1B, SACK1C, SAE1, SAGE1, SALL3, SAMD10, SAMM50, SAP130, SAP30L, SASS6, SAT2, SATB1, SBDS, SCGN, SCMH1, SDHAF2, SDHAF3, SDR9C7, SEC14L3, SEC22C, SEC61A1, SECISBP2L, SEM1, SEPHS1, SEPTIN9, SERINC1, SERPINA4, SERPINB12, SESN1, SEZ6, SF3B4, SFXN1, SGCB, SGPL1, SH2B3, SH3GL1, SH3KBP1, SHFL, SIGIRR, SLBP, SLC10A3, SLC18A3, SLC1A6, SLC20A2, SLC25A1, SLC35A1, SLC35A2, SLC38A1, SLC39A13, SLC39A2, SLC49A3, SLC4A1, SLC4A1AP, SLC5A6, SLC67A2, SLC6A2, SLC9A4, SLC9B1, SLCO1B3, SLF2, SMAD7, SMARCD1, SMC2, SMC4, SMIM10L1, SMIM15, SMNDC1, SMPD1, SNAP47, SNF8, SNRNP40, SNRPD1, SNRPD2, SNRPD3, SNX31, SNX4, SNX6, SOHLH1, SOS2, SOX10, SOX14, SP8, SP9, SPANXB1, SPATS2, SPINK13, SPINK4, SPIRE1, SPPL3, SPRR2B, SPRR2F, SPRR2G, SPRR4, SPTAN1, SRC, SRRD, SRSF11, SSBP4, SSH3, ST6GALNAC4, ST7, ST8SIA2, STAG1, STAMBP, STARD3NL, STAT3, STAT5A, STAT5B, STATH, STAU2, STIMATE, STIMATE-MUSTN1, STOM, STX12, STX6, STYX, SUCLG2, SUCO, SUMO1, SUZ12, SYDE1, SYNJ2BP-COX16, SYP, SYT14, SYT4, TAC1, TACC3, TANC1, TAOK2, TAOK3, TAPT1, TARS1, TATDN1, TBC1D23, TBC1D9, TBCEL, TBL2, TCEA1, TCF3, TCF7L2, TCFL5, TDG, TDP1, TECPR1, TERT, TFAP2B, TFAP4, TFCP2, TFDP1, TFF1, TFF2, TGS1, THOC5, THOC7, THOP1, THUMPD3, TIMCC, TIMM17A, TIMM17B, TIMM23, TIMMDC1, TIMP2, TK2, TLK1, TLX1, TM2D3, TM4SF4, TM4SF5, TM6SF1, TMCO1, TMEM106B, TMEM120A, TMEM120B, TMEM132C, TMEM150A, TMEM175, TMEM237, TMEM243, TMPO, TMPRSS11A, TMPRSS11D, TMPRSS11E, TMPRSS11F, TMUB2, TMX1, TNFSF11, TNKS, TNPO3, TOMM34, TOMM40, TOMM6, TOMM70, TPI1, TRANK1, TRAP1, TRAPPC10, TRAPPC11, TRH, TRIM13, TRIM15, TRIM28, TRIM37, TRIM41, TRIM58, TRMT112, TRPM8, TRPV2, TSEN15, TSEN34, TSLIG3A, TSLIG3B, TSPAN6, TSPY1, TSPY10, TSPY2, TSPY3, TSPY4, TSPY8, TSTD2, TTC19, TTC28, TTI1, TTLL6, TTR, TUBA1C, TUBD1, TUBG1, TULP4, TWF1, TWNK, TXNDC12, TXNL1, TYW2, UBA52, UBAC1, UBAC2, UBAP2, UBE2G2, UBE2L3, UBE2M, UBE2N, UBE2NL, UBE2V2, UBR7, UCHL5, UGT2A1, UGT2A2, UGT2A3, UGT2B11, UGT3A1, UGT3A2, UMPS, UNC5D, UNG, UQCRH, UQCRHL, URI1, USH1G, USP1, USP10, USP12, USP14, USP39, USP5, UTP18, UTP23, UTP4, VAMP5, VDAC3, VMA22, VPS25, VPS54, VPS72, VRK1, VRK2, VWA5A, WDR18, WDR3, WDR46, WDR48, WDR5, WDR53, WDR55, WDR70, WDR74, WDR76, XIRP2, XPC, XPR1, XYLT2, YEATS2, YIPF2, YJU2B, YKT6, YWHAZ, ZBED1, ZBED4, ZBTB1, ZBTB35, ZBTB40, ZBTB41, ZBTB47, ZC3H15, ZCCHC2, ZDHHC21, ZDHHC4, ZDHHC6, ZFYVE26, ZHX3, ZIC2, ZIC5, ZMAT4, ZNF106, ZNF138, ZNF146, ZNF184, ZNF219, ZNF280C, ZNF282, ZNF3, ZNF335, ZNF33A, ZNF408, ZNF433, ZNF445, ZNF512, ZNF556, ZNF573, ZNF623, ZNF639, ZNF687, ZNF92, ZNHIT3, ZNHIT6, ZNRD2, ZPLD1, ZRANB3, ZYX, ZZZ3

Column: mmc2.xlsx-SKCM-Gene_ID
Genes (1247): AADAC, AADACL3, AAGAB, AASDHPPT, AATF, ABCC8, ABHD10, ABT1, ACAD11, ACADM, ACAP3, ACCSL, ACOT13, ACSM6, ACTB, ACTL8, ACVR2B, ACYP1, ADGRA3, ADGRD2, ADGRE1, ADH4, ADIPOQ, ADPRS, ADRA1A, AFF1, AFG2A, AGBL5, AGGF1, AGK, AGPAT1, AGPAT2, AIFM1, AIMP2, AIRE, AKAP8, AKR7A2, ALB, ALG1, ALG13, ALG6, ALKAL2, ALYREF, AMN, AMN1, ANAPC1, ANAPC11, ANAPC13, ANGPT4, ANGPTL5, ANKRD13A, ANKRD30B, ANKRD45, ANKRD54, AP1M1, AP3M2, AP3S2, AP4E1, APEH, APOA2, APOB, ARF1, ARHGAP10, ARHGAP12, ARHGEF11, ARL2, ARL5B, ARMC8, ARPC5L, ARPIN-AP3S2, ARSF, ASB5, ASH2L, ASMTL, ASNSD1, ATF5, ATG16L1, ATP10D, ATP5MF-PTCD1, ATP5MGL, ATP5PF, ATP6V0B, ATP6V0D2, ATP6V1A, ATP6V1C1, ATP6V1D, ATP6V1F, ATP6V1G1, ATXN7, AWAT1, AWAT2, BAG1, BAX, BCAP29, BCL2L13, BCL7B, BEST2, BICRA, BICRAL, BLVRA, BLZF1, BMP3, BMP5, BPIFA2, BPNT1, BRIX1, BSCL2, BTBD7, BUD23, BZW2, C14orf119, C14orf180, C18orf32, C19orf12, C1GALT1C1, C2CD2, C6, C6orf15, C6orf47, C9orf152, CACNG7, CACYBP, CADM2, CALCOCO2, CALHM4, CAMK2G, CAMLG, CAPN7, CAPRIN2, CASD1, CBLIF, CBLL1, CCDC86, CCDC9, CCK, CCL11, CCL17, CCL4L2, CCL7, CCNH, CD300LF, CD37, CD5L, CD80, CDC40, CDC5L, CDH10, CDH20, CDHR5, CDIP1, CDK10, CDK2AP2, CDK5R2, CDS2, CEACAM21, CEACAM7, CELA2A, CELA3A, CELA3B, CEP164, CETN2, CFLAR, CGA, CHCHD3, CHFR, CHKB, CHMP4A, CHRAC1, CHRM2, CHRNA6, CIMIP2C, CISD2, CISD3, CLCC1, CLCN6, CLDN14, CLDN8, CLK3, CLNS1A, CLPS, CLTC, CMAS, CMTM7, CNOT6L, CNR2, CNTD1, COA1, COA3, COG2, COG3, COG8, COMMD1, COPS6, CORO7, CORO7-PAM16, COX6B1, CPA1, CPB2, CPLX2, CPN1, CPN2, CPOX, CPSF3, CRAMP1, CREBL2, CRISP3, CRLS1, CRNN, CROCC2, CRP, CRTAP, CSAG1, CSAG3, CSNK1A1L, CSRP3, CST1, CST2, CST4, CST5, CSTF1, CT45A1, CT45A10, CT45A3, CT55, CTAG1A, CTAG1B, CTAG2, CTNNA2, CTRB1, CTRC, CTTNBP2NL, CUL9, CUTA, CWC22, CWC25, CXCL11, CXCR3, CXCR5, CYB5A, CYB5B, CYCS, CYP11B1, CYP1A2, CYP26A1, CYP3A4, CYP4B1, CYP4F8, CYP4Z1, CYREN, CYTH1, DAGLB, DAW1, DCAF10, DCAF7, DCANP1, DCD, DCSTAMP, DCX, DDHD2, DDX39B, DDX52, DEDD, DEFB4A, DEFB4B, DENND1A, DENND2B, DENND4C, DERA, DERL1, DGAT2L6, DGCR8, DHX32, DHX33, DHX37, DIO3, DLK1, DLL3, DNAJC3, DNAJC5B, DNASE2B, DPEP3, DRG2, DROSHA, DSG4, DTD1, DUS4L, DUSP3, DYNC2I2, EDEM2, EDN3, EEA1, EEF1D, EEF2K, EIF1AY, EIF3L, EIF4B, EIF4G1, ELANE, ELF2, ELK1, ELMO3, ELP3, EMC10, EME2, EMP1, ENOPH1, ENTHD1, EOMES, EPYC, ERAL1, ERBB4, ERN1, ERVW-1, ETNPPL, ETV3, ETV6, FABP9, FAM120AOS, FAM120B, FAM149B1, FAM153A, FAM156A, FAM156B, FAM163A, FAM174C, FAM177A1, FAM177B, FAM193A, FAM222B, FAM234A, FAM9B, FAN1, FANCL, FASLG, FASTKD4, FBXO38, FCAMR, FCRL1, FCRL2, FCRL3, FCRL5, FDCSP, FEM1A, FER, FGA, FGB, FGD1, FGF10, FGF9, FGG, FH, FHIP2A, FKBP3, FMNL3, FNIP1, FOLR1, FOXI1, FOXJ2, FOXN2, FOXN3, FPGS, FRA10AC1, FTSJ1, FUT9, FYRD1, GAGE1, GAGE10, GAGE12B, GAGE12C, GAGE12D, GAGE12E, GAGE12F, GAGE12G, GAGE12H, GAGE12J, GAGE13, GAGE2A, GARRE1, GBP7, GBX2, GCGR, GEMIN4, GFM2, GH1, GINM1, GIT2, GK5, GKN1, GLMP, GLRA2, GLRX3, GLYATL1, GLYATL2, GMPPA, GNGT1, GNPTAB, GOLGA6L4, GOLGA7, GP2, GPATCH4, GPCPD1, GPR174, GPRIN2, GRIA2, GRPR, GRWD1, GTF2A2, GTF3A, GTF3C4, GUSB, GYG1, GZMH, H2AZ2, H3-3B, HACD3, HACL2, HAT1, HAX1, HDAC10, HDAC5, HDAC7, HDHD2, HEBP1, HERC4, HGD, HGH1, HIPK3, HIVEP2, HMG20A, HMGCS2, HMGN4, HNRNPCL1, HNRNPCL2, HOXD13, HPR, HS2ST1, HS6ST1, HS6ST3, HSBP1, HSD3B2, HSPB3, HSPE1-MOB4, HSPH1, HTN1, HTN3, HTRA2, ICOS, IFNG, IFRD2, IFT122, IGDCC3, IGLL1, IL1RAPL1, IL1RAPL2, ING5, INSIG2, INTS15, IPO13, ISOC2, ITGAD, ITIH6, ITPA, IYD, JKAMP, JMY, KANSL1, KAT6B, KAT8, KBTBD2, KCNK13, KCTD9, KIF4B, KIFAP3, KIR2DL4, KIRREL2, KLF3, KLHL12, KLHL42, KLHL7, KLK3, KLRF2, KMT2C, KMT5A, KPLCE, KRAS, KRT26, KRT28, KRT33B, KRT35, KRT37, KRT38, KRT39, KRT40, KRTAP1-1, KRTAP1-3, KRTAP1-5, KRTAP10-1, KRTAP10-10, KRTAP10-11, KRTAP10-12, KRTAP10-2, KRTAP10-3, KRTAP10-4, KRTAP10-5, KRTAP10-6, KRTAP10-7, KRTAP10-8, KRTAP10-9, KRTAP11-1, KRTAP12-1, KRTAP12-2, KRTAP12-3, KRTAP13-1, KRTAP16-1, KRTAP17-1, KRTAP19-1, KRTAP2-1, KRTAP2-2, KRTAP2-4, KRTAP24-1, KRTAP26-1, KRTAP3-1, KRTAP3-2, KRTAP3-3, KRTAP4-11, KRTAP4-2, KRTAP4-3, KRTAP4-4, KRTAP4-5, KRTAP4-6, KRTAP4-7, KRTAP4-8, KRTAP4-9, KRTAP5-10, KRTAP5-3, KRTAP5-5, KRTAP5-7, KRTAP5-8, KRTAP8-1, KRTAP9-3, KRTAP9-6, KRTAP9-7, KRTAP9-9, L3MBTL2, LAMP1, LAMTOR5, LASP1, LATS1, LCE2B, LCE2D, LCE5A, LDLRAP1, LEP, LGMN, LHFPL1, LHFPL3, LHFPL4, LHX1, LILRA4, LIN28A, LIN28B, LIPF, LMBR1L, LMOD2, LOC102724594, LOC124903372, LORICRIN, LPCAT4, LRIT2, LRP11, LRR1, LRRC1, LRRC26, LRRC38, LRRC63, LRRK1, LRRTM4, LSM2, LSM3, LSM7, LSS, LTN1, LUC7L, LUZP4, LXN, LY6G6D, LYPD8, LYPLA2, MAB21L2, MACF1, MAGEA1, MAGEA10, MAGEA12, MAGEA2, MAGEA2B, MAGEA3, MAGEA4, MAGEA6, MAGEA9, MAGEA9B, MAGEB1, MAGEB2, MAGEC1, MAGEC2, MAGED1, MAGI1, MALT1, MAML1, MAN2B1, MAP1S, MAP3K11, MAP3K4, MAP3K6, MAP4, MAP4K3, MAPK7, MAPK8, MAPRE1, MARCHF5, MATR3, MCL1, MCM3, MCM6, MCOLN1, ME2, METTL13, METTL2B, MFSD12, MGRN1, MGST3, MICAL3, MIGA2, MKKS, MKRN2, MLH1, MLLT10, MMP12, MMP8, MOBP, MOGAT2, MON2, MORC1, MORC4, MRGPRX2, MRGPRX3, MRGPRX4, MRI1, MRM2, MRPL10, MRPL14, MRPL15, MRPL2, MRPL30, MRPL35, MRPL43, MRPL44, MRPL57, MRPS10, MRPS18A, MRPS18B, MRPS23, MRPS35, MRPS7, MRTO4, MS4A15, MSH2, MSTO1, MT4, MTCH2, MTERF4, MTHFD1, MTIF2, MTMR2, MTX2, MUC21, MUC5AC, MUSK, MYF6, MYG1, MYH1, MYH2, MYH6, MYL1, MYL2, MYL7, MYO3A, MYO9A, MYOC, MYRFL, MYT1, NAA11, NAA25, NAXD, NBPF11, NBPF12, NBPF14, NBPF15, NBPF19, NBPF20, NBPF26, NBPF8, NBPF9, NCK2, NDEL1, NDST2, NDUFA5, NDUFA8, NDUFAB1, NDUFB11, NDUFB2, NDUFB5, NDUFB7, NDUFB9, NDUFC2, NDUFS3, NELFE, NEU2, NEURL4, NEXMIF, NGLY1, NIFK, NISCH, NKX2-2, NLRP10, NME1-NME2, NNT, NOL10, NOL7, NOL8, NONO, NOP10, NPHP3, NPY1R, NPY5R, NR0B1, NRK, NSMCE1, NSUN5, NT5C3A, NUDT5, NUP93, NXNL2, OBP2B, OC90, ODAD2, OGFOD3, OLFM3, OLFM4, OLIG2, OPA3, OPRD1, OR2A4, ORC5, ORM1, ORMDL2, OSBPL5, OSER1, OTOR, OVCH2, OXGR1, OXR1, PAGE1, PAGE2, PAGE5, PAIP2, PARD6G, PARN, PASD1, PATZ1, PAX5, PCF11, PCID2, PCK1, PCMTD1, PCNT, PCP4, PCSK7, PDE12, PDIA3, PDZD8, PEPD, PEX26, PEX5, PFKM, PFN1, PGA3, PGA4, PGAM5, PGC, PHF19, PHF2, PHKA2, PHYKPL, PIDD1, PIGF, PIM2, PIN1, PIP, PISD, PLA2G2D, PLA2G3, PLCZ1, PLEKHH3, PLPBP, PLPPR5, PM20D1, PNKD, PNLIP, PNLIPRP1, PNLIPRP2, PNMA5, PNMT, PNOC, PNPLA5, PNRC1, POLD1, POLI, POLR2D, POLR2F, POLR2I, POLR2J, POLR3H, POMGNT1, POT1, POTEG, PPDPFL, PPP1R11, PPP1R27, PPP1R37, PPP2R5E, PPP3CA, PPP3CB, PPP4R2, PPT1, PPWD1, PRDM13, PRDM7, PRKAB2, PRKAR1A, PRKCH, PRKCSH, PRKD2, PRKD3, PRL, PRM1, PRM2, PRND, PRPS1, PRSS1, PRSS2, PRSS33, PRSS56, PSENEN, PSG1, PSG5, PSMA2, PSMA5, PSMB3, PSMB4, PSMB8, PSMC4, PSMD10, PSMD14, PSMD5, PSME2, PTCRA, PTDSS2, PTPN9, PTPRK, PTPRQ, PTPRT, PTTG2, PWP1, PWWP3B, RAB11FIP2, RAB22A, RAB7A, RABGAP1, RALBP1, RANBP1, RAP2C, RASA1, RASA2, RASSF1, RASSF7, RBBP5, RBBP6, RBFOX1, RBM22, RBM33, RBM6, RBMXL1, RBSN, RCN1, RDH11, RDH8, REG1A, REG1B, RERGL, REV1, RFC2, RFPL2, RFX5, RGS6, RHBDD2, RIC1, RIMS1, RIN1, RIN2, RIOK3, RLBP1, RLIG1, RMND5A, RNASEH2C, RNF103, RNF114, RNF146, RNF169, RNF19B, RNF225, RNF5, RNH1, ROMO1, RPF1, RPL10A, RPL12, RPL26, RPL27A, RPL35, RPL36, RPRD1B, RPS13, RPS15, RPS15A, RPS25, RPS27A, RPS6KB1, RPSA, RPTN, RPUSD1, RPUSD3, RRP1, RRP15, RSF1, RTN4, RUFY2, SACK1E, SAMM50, SASH1, SAV1, SCAMP3, SCGB2A2, SCGB3A2, SCO1, SCOC, SDF2, SDHAF2, SDHB, SEMA4C, SETD2, SF3B4, SFTPA1, SFTPA2, SGCG, SGTA, SH2D1B, SH3BP2, SHARPIN, SHISA3, SHISA9, SHPRH, SHQ1, SIGLEC12, SIGLEC7, SIK2, SIRPG, SLAMF9, SLC10A3, SLC12A6, SLC13A2, SLC17A6, SLC23A2, SLC25A26, SLC26A5, SLC27A6, SLC35A2, SLC35A3, SLC38A2, SLC38A8, SLC46A1, SLC5A6, SLC8A3, SLC8B1, SLN, SLURP1, SMARCD1, SMIM13, SMIM15, SMR3B, SMYD5, SNAP47, SNAP91, SNRNP40, SNRPA, SNRPD1, SNTG2, SNX12, SNX21, SOX1, SPATS1, SPCS1, SPIDR, SPNS1, SPOPL, SPRED2, SPTLC1, SQOR, SRPK2, SRRM5, SRY, SSBP1, SSBP4, SSTR1, SSX1, SSX2, SSX2B, ST7, ST8SIA2, STAP2, STARD10, STATH, STK10, STRN, STX4, STX5, STX7, SYCN, SYNPR, SYS1, SYT4, TAC1, TAF6, TAFA3, TARS2, TBL2, TCF21, TCF7L2, TCL1A, TENT4A, TEPSIN, TERT, TEX2, TFE3, TFF1, TFIP11, TGIF2-RAB5IF, TGM4, THAP4, THAP7, THEM6, THOC1, THOC5, THOP1, THSD7B, THUMPD1, THUMPD3, TIAL1, TICAM2, TIMM10B, TIMM44, TIMM50, TIPRL, TLR7, TLX1, TM7SF3, TMBIM4, TMCO1, TMED10, TMED7-TICAM2, TMED8, TMEFF2, TMEM101, TMEM132C, TMEM140, TMEM147, TMEM14B, TMEM150B, TMEM183A, TMEM184C, TMEM192, TMEM258, TMEM26, TMEM263, TMEM33, TMEM41A, TMEM41B, TMEM87B, TMTC3, TMUB2, TNFRSF13B, TNFRSF17, TNFRSF9, TNFSF11, TNK2, TNMD, TNPO3, TNRC6A, TOMM34, TOMM40, TOMM6, TP53TG3, TP53TG3B, TP53TG3C, TP53TG3E, TP53TG3F, TPM3, TPMT, TPRA1, TPTE, TRAM1, TRAPPC10, TRAPPC12, TRARG1, TRIM10, TRIM26, TRIM28, TRIM41, TRIM48, TRIM51, TRIML2, TRIP11, TRMT112, TRPM8, TSEN34, TSLIG2, TSN, TSNAX, TSPAN17, TSPAN31, TSPAN6, TSPEAR, TSPY1, TSPY10, TSPY2, TSPY8, TTC7A, TTI1, TTLL4, TTPA, TUBG1, TUSC2, TUT4, TVP23A, TVP23C-CDRT4, TXNDC17, TYW3, U2AF1, UAP1, UBA5, UBAC1, UBASH3A, UBE2G1, UBE2M, UBE2NL, UBL3, UBTD1, UCHL5, UGT2A1, UHRF2, ULK1, ULK3, UMPS, UNC45B, UPF2, UPF3A, UPRT, URM1, USB1, USP12, USP15, USP3, UTP11, UTP3, UXS1, VAC14, VAMP7, VAX1, VBP1, VCX, VCX3A, VCY, VCY1B, VDAC3, VMA12, VPS13D, VPS33A, VPS41, VPS72, VSTM5, WDFY1, WDFY3, WDR12, WDR73, WDR76, WDR77, WFIKKN2, WSCD2, XAGE1A, XCL1, XCL2, XIRP2, XPO5, XPR1, XRCC1, XRCC5, YIF1A, YIF1B, YIPF6, YJU2B, YWHAB, ZACN, ZBED11, ZBED5, ZBTB1, ZBTB42, ZBTB44, ZBTB7A, ZCCHC8, ZDHHC3, ZDHHC4, ZFC3H1, ZFYVE16, ZFYVE21, ZFYVE9, ZNF24, ZNF263, ZNF280A, ZNF335, ZNF362, ZNF507, ZNF516, ZNF683, ZNF695, ZNF804A, ZNHIT1, ZSWIM8, ZXDC
